Paper: PMC11996834
Gene lists read by software from the paper's tables and supplementary files (Rummagene). Names were converted to human gene symbols, whatever the organism studied; row order is not kept.

Column: fimmu-16-1556971.nxml-Table_1-Gene
Genes (27): CCR6, CD40, CDK6, DPP4, EYA4, FCRL3, HLA-C, HLA-DPB1, HLA-DQA1, HLA-DQB1, HLA-DRB1, HLA-DRB5, HLA-E, IL17A, IRF5, KIF5A, KLRK1, MECP2, MICA, MTHFR, NLRP3, PDZD2, PRKCQ, PTPN22, STAT4, TLR3, TNFRSF11B
